Paper: PMC10025764
Source: Rummagene, which extracts columns of genes from supplementary tables. Genes are given as human symbols even where the study used another organism, and not in the table's order.

Column: mmc17.xlsx-Table_S8-Table_S8_The_newly_predicted_cancer_driver_genes_by_DGMP_on_DawnNet
Caption: Supplementary Table S8The newly predicted cancer driver genes by DGMP on DawnNet
Genes (52): ACTB ACTG1 ARF6 ATF2 CAV1 CDC42 EGF EGR1 ETS1 FOS FYN GBP1 GBP2 GCLC GCLM GLI3 GNAI1 GRB2 GSK3B GSTA3 HDAC1 HDAC2 HMGB1 HTT ITGB1 ITGB2 ITGB3 LYN MAPK14 MAPK3 MAPK8 NFIC NFKB1 NR3C1 PAK1 PIGO PLK1 POU2F1 PPARA PRKCA PTK2 RAC2 RAC3 ROCK1 SHC1 SMAD1 SP1 SP3 STAT1 TFAP2A TGFBR1 TRAF6

Column: mmc16.xlsx-Table_S7-Table_S7_Top100_predicted_cancer_driver_genes_by_DGMP_on_DawnNet
Caption: Supplementary Table S7Top100 predicted cancer driver genes by DGMP on DawnNet
Genes (100): ACTB ACTG1 AKT1 AR ARF6 ARNT ATF2 BRCA1 CASP3 CAV1 CDC42 CDH1 CEBPA CREB1 CREBBP CTNNB1 EGF EGFR EGR1 EP300 ERBB3 ESR1 ETS1 FOS FYN GBP1 GBP2 GCLC GCLM GLI1 GLI3 GNAI1 GRB2 GSK3B GSTA3 HDAC1 HDAC2 HIF1A HMGB1 HRAS HSP90AA1 HTT ITGAV ITGB1 ITGB2 ITGB3 JAK1 JAK2 JUN KRAS LCK LYN MAPK1 MAPK14 MAPK3 MAPK8 MAX MYB MYC NCOA1 NFIC NFKB1 NFKBIA NOTCH1 NR3C1 PAK1 PIGO PIK3CA PIK3R1 PLK1 POU2F1 PPARA PRKACA PRKCA PRKCB PTK2 RAC1 RAC2 RAC3 RASA1 RB1 RELA RHOA ROCK1 RXRA SHC1 SMAD1 SMAD2 SMAD3 SMAD4 SOS1 SP1 SP3 SRC STAT1 STAT3 TFAP2A TGFBR1 TP53 TRAF6

Column: mmc15.xlsx-Table_S6-Table_S6_Independent_test_driver_genes
Caption: Supplementary Table S6Independent test driver genes
Genes (943): ABCB5 ABCG2 ABL1 ACSL3 ACVR1 ACVR2A ADAM10 ADAM17 ADAMTS18 ADAR ADGRG4 ADGRL1 ADM AFF1 AFP AGL AHR AHSG AICDA AKR1C1 AKR1C3 AKT1 AKT2 AKT3 ALB ALCAM ALDH1A1 ALK ALLC AMER1 ANGPTL2 ANKHD1 ANO1 ANXA2 APC APOBEC3G APOE AR ARAF ARCN1 AREG ARG2 ARHGEF1 ARHGEF2 ARID1A ARID1B ARID2 ARID4B ASPM ASXL1 ATE1 ATG7 ATM ATP2B2 ATP5IF1 ATP8A2 ATRX AURKA AURKB AVIL AXL AZIN2 B3GNT9 BAG1 BANF1 BAP1 BASP1 BBC3 BCAN BCL10 BCL11B BCL2 BCL2L1 BCL6 BCR BCS1L BDNF BECN1 BIRC3 BIRC5 BLNK BMAL2 BNIP3 BPTF BRAF BRCA1 BRCA2 BRD2 BRD3 BRD4 BRF2 BSG BTK CA9 CALR CARD11 CARM1 CARS1 CASC3 CBL CBLB CCK CCL19 CCL2 CCL3 CCL8 CCND1 CCNG2 CCNP CCR4 CCR6 CCR7 CD151 CD19 CD200 CD24 CD274 CD34 CD36 CD38 CD4 CD40 CD44 CD47 CD79A CD79B CD86 CD8A CD99 CDC20 CDC27 CDC42 CDC5L CDH1 CDK2 CDK4 CDK6 CDK8 CDK9 CDKL1 CDKN1B CDKN2A CDKN2C CEACAM1 CEBPA CELF1 CEND1 CENPF CENPV CEP55 CETN3 CFL1 CFTR CHD1 CHD4 CHEK2 CHORDC1 CIC CIP2A CKS1B CLCN4 CLDN3 CLTC CNOT3 CNTN3 CNTNAP1 CNTRL COL2A1 COMP COX8A CPT1A CPT2 CREB1 CREBBP CRLF2 CROT CRP CRYAB CSF1 CSF1R CSF2 CSF3R CTCF CTCFL CTNNB1 CTNNBIP1 CTSL CUX1 CXCL1 CXCL12 CXCL16 CXCL8 CXCR3 CXCR4 CYLD CYP19A1 CYP1B1 D2HGDH DAB2IP DACT2 DAPK1 DCDC2 DDIT4 DDR1 DDR2 DDX3X DDX41 DECR1 DEK DHH DHX15 DICER1 DIS3 DLX5 DNAH8 DNMT3A DNMT3B DOCK1 DOT1L DPYSL2 DSN1 DST DUSP4 E2F1 E2F3 EBF3 EGF EGFR EHMT2 EIF1AX EIF4E ELF3 ELF5 ELN EML4 ENG ENPEP EP300 EPAS1 EPHA2 EPHA7 EPHB4 EPO ERBB2 ERBB3 ERBB4 ERG ERVW-1 ESR1 ESR2 ESRRB ETS1 ETS2 ETV4 ETV6 EWSR1 EYA1 EZH2 EZR F11R F2RL1 F3 F7 FAS FASN FAT3 FBN2 FBXL4 FBXW7 FES FGD5 FGF10 FGF13 FGF19 FGF2 FGF9 FGFR1 FGFR2 FGFR3 FGFR4 FIGN FLI1 FLII FLT1 FLT3 FLVCR1 FOS FOSL1 FOSL2 FOXA1 FOXD3 FOXM1 FOXO3 FOXQ1 FSTL1 FUT1 FUT8 FUT9 FZD2 FZD6 GAB2 GADD45A GALNT1 GAST GATA2 GATA3 GATAD2B GCNT3 GFAP GFI1 GLDC GLI1 GLI2 GLI3 GMPS GNA11 GNAQ GNAS GOLM1 GPLD1 GPR132 GRB7 GRHL2 GRIN2A GRN GSC GSTP1 GTF2IRD1 GUCY2C H2AZ1 H3-3A H3-3B HAS2 HBEGF HDAC9 HELLS HES6 HEY1 HGF HIF1A HIPK1 HK1 HK3 HLA-C HLF HMGA1 HMGA2 HMGB1 HMMR HNF1A HNF4A HOXA1 HOXA9 HOXB3 HPS1 HPSE HRAS HRG HSF1 HSP90AA1 HSPA5 ICOSLG ID1 ID4 IDH1 IDH2 IDO1 IDS IFNA1 IGF1 IGF1R IGF2 IGFBP2 IKBKE IKZF1 IKZF2 IKZF3 IL10 IL11 IL15 IL17A IL18 IL2 IL23A IL5 IL6 IL7 IL7R ILK INCA1 INS INSC IREB2 IRF4 IRF8 IRS2 ITGAM ITGB4 ITIH5 ITK JAK1 JAK2 JAK3 JUN KAT6A KAT8 KBTBD8 KDM1A KDM4A KDM4B KDM6A KDM6B KDR KEAP1 KIF11 KIF5A KIF5B KISS1R KIT KITLG KLF4 KMT2A KMT2C KMT2D KRAS KRT5 KSR1 LAMA2 LCK LCN2 LGALS4 LGR5 LILRB2 LIN28A LIN28B LIN9 LIPA LMO2 LOX LOXL2 LPA LPAR3 LPCAT2 LSP1 LSR LYL1 LZTR1 MACC1 MADD MALT1 MAP2K1 MAP2K7 MAP3K1 MAP3K21 MAP3K7 MAP3K8 MAP3K9 MAPK1 MAPK14 MAPK8 MARK2 MASTL MAVS MBL2 MBTPS1 MCAM MCL1 MCM4 MDK MDM2 MDM4 MEIS1 MEIS2 MEN1 MET MFGE8 MFN2 MIEN1 MIF MITF MKLN1 MLH1 MLLT1 MLLT10 MLLT3 MMP14 MMP16 MMP2 MMP24 MMP7 MMRN1 MN1 MPL MS4A3 MSC MST1 MST1R MTA1 MTDH MTOR MUC1 MUC16 MYB MYBL1 MYC MYCL MYCN MYD88 MYEOV MYH11 MYH9 MYL6B MYO18A MYOF NANOG NCK1 NCOA2 NCOA3 NDC80 NEDD9 NEK2 NELFCD NES NF1 NF2 NFATC1 NFATC2 NFIB NFKB2 NFS1 NHERF1 NKX2-3 NLRC4 NLRP3 NME1 NOS2 NOS3 NOTCH1 NOTCH3 NOX5 NPAS3 NPM1 NR2E1 NR2F6 NR4A1 NR5A2 NRAS NRG1 NRP2 NSD2 NSD3 NSMCE3 NT5C2 NTN1 NTRK1 NTRK2 NUDT1 NUP98 OBSCN ODC1 ONECUT2 ORAI1 OTUB2 OTX2 PADI4 PAFAH1B3 PAK1 PAK4 PALB2 PAWR PAX3 PAX5 PBK PBRM1 PBX1 PBX3 PCDH9 PCF11 PCSK2 PDCD1LG2 PDCD6 PDE4A PDGFA PDGFB PDGFRA PDGFRB PDLIM7 PDXP PELP1 PGF PGK1 PHF5A PHF6 PHOX2B PI3 PIK3CA PIK3CG PIK3R1 PITX1 PKM PLAT PLCE1 PLCG1 PLD1 PLXNA3 PMAIP1 PML PMP2 PNPLA2 POFUT1 POLD1 PON1 POSTN POU3F2 POU4F1 PPM1D PPP1R1B PPP1R9A PPP3CC PPP6C PRC1 PRDM1 PRDM14 PRDM2 PRDX4 PREX1 PREX2 PRG3 PRKACA PRKCA PRKDC PRKRA PRMT5 PROM1 PROS1 PROX1 PRPF6 PRRT2 PRSS27 PRSS3 PRUNE1 PSCA PSG9 PSMA7 PSMD10 PSPH PTBP1 PTCH1 PTCH2 PTEN PTGES2 PTGS2 PTHLH PTK2 PTK2B PTK6 PTN PTP4A2 PTP4A3 PTPA PTPN1 PTPN11 PTPN14 PTS PTTG1 PYGO2 QKI RAB1A RAB25 RAB27A RAB27B RAB2A RAC1 RACGAP1 RAD51AP1 RAF1 RAG2 RALA RALB RAMP1 RAN RARA RASGRP1 RB1 RB1CC1 RBCK1 RBM3 RBMS3 RBP4 RD3 REL RELA RELB RELN RET RFX6 RGS4 RHOA RHOC RIGI RIPK1 RND1 RNF187 ROR1 ROS1 RPL10 RPL22 RPS15 RPS21 RPS27 RPS6KA3 RPS9 RREB1 RRM2 RSPO3 RTEL1 RTL1 RTL10 RUNX1 RUNX1T1 RUNX2 S100A10 S100A4 S100A6 S1PR1 S1PR2 SACK1D SALL4 SAMHD1 SCARB1 SCD5 SCN10A SEMA3C SEMA4D SEMA5A SENP1 SENP7 SERPINB3 SERPINE2 SERPINF1 SETBP1 SETD2 SETDB1 SF3B1 SF3B4 SFRP2 SHC1 SHC4 SHH SHMT2 SIGMAR1 SIPA1 SIRT6 SKP1 SKP2 SLC12A3 SLC16A3 SLC2A1 SLC39A6 SLC3A2 SLC6A4 SLC9A9 SLCO1B3 SMAD3 SMAD4 SMARCA1 SMARCA2 SMARCA4 SMARCB1 SMC2 SMO SMTNL1 SMUG1 SMYD3 SNAI1 SNAI2 SOCS3 SOD1 SOX10 SOX17 SOX2 SOX4 SOX9 SP1 SP3 SPARC SPDEF SPI1 SPINK1 SPN SPNS1 SPOP SPP1 SPRED1 SPRY2 SPRY4 SQLE SRC SREBF1 SRRM4 SRSF1 SRSF2 ST6GALNAC4 STAC2 STAG2 STAT1 STAT3 STAT5A STAT5B STEAP2 STIM1 STK11 STRN SUZ12 SVIL SYK SYNM TACR1 TAF1 TAF2 TAGLN2 TAL1 TBCE TBX1 TBX2 TBX21 TBX3 TCF3 TCHP TCL1A TDO2 TENT5C TERT TET1 TET2 TFAP2C TFAP4 TFE3 TFEB TFF3 TGFB1 TGFBR1 TGFBR2 TGM2 TH THEM4 THPO TKTL1 TLE5 TLR1 TLR3 TLR4 TLR9 TLX1 TMEM106B TMEM209 TNC TNF TNFRSF11B TNFRSF12A TNFRSF19 TNFRSF6B TNFSF11 TOP2A TOX TP53 TP63 TP73 TPO TPR TRADD TRAF4 TRAF7 TRAP1 TRIM24 TRIM27 TRIM28 TRIM29 TRIM58 TRIP10 TRPC1 TRPC5 TRPM7 TRPS1 TRPV1 TSC1 TSC2 TSLP TTF1 TTK TTN TTYH1 TUB TWIST1 TXNRD1 TYK2 TYMP TYRO3 UBD UBE2C UCHL3 UFD1 UHRF1 ULBP2 URI1 USP13 USP22 USP4 VASH2 VEGFA VEGFC VHL VIM WASHC4 WHR1 WNT1 WNT11 WNT5A WWOX XBP1 XRCC5 YAP1 YBX1 YBX3 YWHAZ YY1AP1 ZAP70 ZBTB16 ZC3H14 ZDHHC5 ZEB1 ZEB2 ZFP36L1 ZFP36L2 ZHX2 ZIC5 ZKSCAN3 ZMAT3 ZMYM2 ZMYM6 ZNF217 ZNF703 ZSCAN22
